Paper: PMC11996910
Source: Rummagene, which extracts columns of genes from supplementary tables. Genes are given as human symbols even where the study used another organism, and not in the table's order.

Column: jci-135-182467-s109.xlsx-Fig_1A-Unnamed_0
Genes (9): CD244, CD48, CD84, LY9, SLAMF1, SLAMF6, SLAMF7, SLAMF8, SLAMF9

Column: jci-135-182467-s109.xlsx-Fig_1C-Unnamed_0
Genes (16): AIM2, CD274, CXCL10, GBP1, GBP5, IFI35, IFI44, IFI44L, IFI6, IFIT3, IFITM3, OAS1, OAS2, OAS3, STAT1, TAP1

Column: jci-135-182467-s109.xlsx-Fig_2E-Unnamed_0
Genes (26): AIM2, CD274, CXCL10, GBP1, GBP2, GBP5, IFI16, IFI35, IFI44, IFI44L, IFI6, IFIH1, IFIT2, IFIT3, IFIT5, IFITM1, IFITM3, IRF7, OAS1, OAS2, OAS3, SOCS1, STAT1, STAT2, TAP1, TAP2
